Gene lists read by software from the paper's tables and supplementary files (Rummagene). Names were converted to human gene symbols, whatever the organism studied; row order is not kept.

Genes (23): ACHE AR CA2 CYP11B2 CYP19A1 DAO FABP4 GRM5 HCAR2 HSD11B1 ICAM1 IL2 MAP3K7 NOX4 NPC1L1 POLB PPARA PTPN1 RARB RBP4 RORC SAE1 SHBG
Column: main.pdf-0-Receptors

Genes (370): ABAT ABCB1 ABCC1 ABCG2 ACHE ACP1 ADAM17 ADORA1 ADORA2A ADORA2B ADORA3 ADRA2A ADRA2B ADRA2C ADRB3 AHR AKR1A1 AKR1B1 AKR1B10 AKR1C1 AKR1C2 AKR1C3 AKR1C4 AKT1 ALDH1A1 ALDH2 ALDH3A1 ALDH5A1 ALK ALOX12 ALOX15 ALOX5 ALOX5AP APEX1 APH1A APH1B APP AR ARG1 ATP12A AURKB AVPR2 AXL BACE1 BCHE BCL2L1 CA1 CA12 CA13 CA14 CA2 CA3 CA4 CA5A CA5B CA6 CA7 CA9 CACNA2D1 CAMK2B CASP3 CASP7 CCNB1 CCNB2 CCNB3 CCNE1 CCNE2 CCR5 CD38 CD81 CDC25A CDC25B CDC25C CDC45 CDK1 CDK2 CDK5 CDK5R1 CDK6 CES1 CES2 CHRM2 CHRM5 CHRNA7 CLK3 CMA1 CNR1 CNR2 COMT CRHR1 CSNK2A1 CTRC CTSB CTSD CTSG CTSK CTSL CTSS CXCR1 CXCR2 CYP11B1 CYP11B2 CYP17A1 CYP19A1 CYP1A2 CYP1B1 CYP26A1 CYP26B1 CYP2C19 CYP2C9 CYP2D6 CYP3A4 CYP51A1 DAO DAPK1 DHCR7 DPP4 DRD1 DRD3 DRD4 DYRK1B EGFR EPHX1 EPHX2 ERN1 ESR1 ESR2 ESRRA F2 FAAH FABP1 FABP2 FABP3 FABP4 FABP5 FDFT1 FFAR1 FFAR4 FKBP1A FLT1 FLT3 FNTA FNTB FOLH1 FUT7 G6PD GABBR1 GABRA1 GABRA2 GABRA3 GABRA5 GABRB2 GABRB3 GABRG2 GALR3 GCG GLO1 GLRA1 GLUL GPBAR1 GPR119 GPR35 GPR55 GRIK1 GRIK2 GRM2 GRM5 GSK3B GSR GSTK1 HAO1 HCAR2 HCRTR1 HCRTR2 HMGCR HSD11B1 HSD11B2 HSD17B1 HSD17B2 HSD17B3 HSD17B7 HSF1 HTR2A HTR2B HTR6 HTR7 ICAM1 ICMT IDH1 IDO1 IGF1R IL2 IL6 INSR ITGAL ITGB2 KCNA5 KDM2A KDM4E KDM5C KDR LCK LTA4H LTB4R MAOA MAP3K7 MAPK1 MAPK10 MAPK11 MAPK14 MAPK3 MAPK8 MAPK9 MAPT MB MDM2 MEN1 MET MGLL MIF MMP12 MMP13 MMP2 MMP3 MMP9 MPG MPO MTNR1A MTNR1B MYLK NCEH1 NCSTN NEK2 NEK6 NOS2 NOX4 NPC1L1 NR0B2 NR1H2 NR1H3 NR1H4 NR1I2 NR1I3 NR3C1 NR3C2 NUAK1 OPRD1 PABPC1 PARP1 PDE10A PDE2A PDE4A PDE4B PDE4D PFKFB3 PGGT1B PGR PHF8 PIK3CG PIK3R1 PIM1 PKN1 PLA2G1B PLA2G4A PLAU PLG PLK1 PNP POLA1 POLB PPARA PPARD PPARG PPM1B PPP1CA PPP1CC PPP2CA PPP2R5A PREP PRKCA PRKCH PSEN1 PSEN2 PSENEN PTAFR PTGDR PTGDR2 PTGER1 PTGER2 PTGER4 PTGES PTGFR PTGIR PTGS1 PTGS2 PTK2 PTPN1 PTPN11 PTPN2 PTPN6 PTPRC PTPRF PTPRS PYGB PYGL RARA RARB RARG RBP4 RELA RGS4 RGS8 RORA RORB RORC RPS6KA2 RXRA RXRB RXRG S1PR1 S1PR3 SAE1 SCD SELE SERPINA6 SERPINE1 SHBG SHH SIGMAR1 SLC10A1 SLC10A2 SLC16A1 SLC22A12 SLC22A6 SLC6A2 SLC6A3 SLC6A4 SQLE SRC SRD5A1 SRD5A2 SREBF2 STAT3 SYK TACR2 TBXAS1 TERT TLR4 TLR9 TMIGD3 TNFRSF1A TNKS TNKS2 TOP1 TOP2A TRPA1 TRPC3 TRPC6 TRPM8 TRPV1 TSPO TTR TYMS TYR UBA2 UGT2B7 VCAM1 VCP VDR XDH
Column: mmc1.docx-1-TG_1431
Caption: Supplementary Tables

Genes (35): ACE2 BIRC3 CCL20 CXCL1 CXCL3 CXCL5 DPP4 ENPEP FGF1 FOXO1 ICAM1 IFI27 IFIH1 IL17A IL1B IL6 IRAK2 IRF7 IRF9 LCN2 MMP9 MX1 OAS1 PML SAA1 SAA2 SERPINB1 STAT1 TLR1 TLR2 TMPRSS2 TNF TNFAIP3 VEGFA XAF1
Column: mmc1.docx-2-Gene
Caption: Supplementary Tables

Paper: PMC10289265
